Source: Rummagene, which extracts columns of genes from supplementary tables. Genes are given as human symbols even where the study used another organism, and not in the table's order.

Genes (109): GOLGA8A MT1A EPHB6 TNFRSF13C CCNP PLCH2 CALCA S100P FGA KRT6B DAPL1 MS4A1 NSG1 SCGB1A1 SPRR2E TNFRSF17 VGF MAGEA6 INHA MMP1 LGALS7 FGFBP2 IRAG2 MZB1 CPS1 CD19 ACSS1 TENM2 PKP1 DLL3 GCNT3 CLCA2 SFTPC IRX2 SERPINB13 CALML3 KRT17 NXPH4 CPLX2 PAEP VSTM2L KRT18 GJB6 IRX6 MSLN SPRR2F PGC DUSP4 NTS MUC5B SFTA2 JCHAIN CAPNS2 DSG3 PKIB BPIFA1 TESC IGFBP1 VPREB3 PON3 EREG FGB B3GNT3 POU2AF1 GSTM2 CXCL14 SERPINB3 CSTA FGL1 CHRNA9 KRT5 CDA SPRR2D MS4A15 POU2AF3 CHIT1 PRSS12 TMPRSS11E ATP12A SLC35G2 COL9A2 MSMB HHIPL2 CXCL13 WFDC5 HR ABCC2 HGD CD79A PPP1R14D TP63 FDCSP INSL4 DSC3 COXFA4L2 DKK1 FGG CT83 SULT2B1 NTRK2 LGALS7B SPRR2A CYP24A1 TFPI2 SACK1A ARSL KRT15 MAGEA3 GABRE
Column: Supplementary_Data2.xlsx-Table_SII-Table_SII_Differentially_expressed_genes_after_GPX2_overexpression_in_SW1573_cells
Caption: transcriptome RNA sequencing. A total of 110 dysregulated genes were identified (Fig. 5A and **Table SII**)  Supporting Data

Genes (863): STAC SERPINB5 ETV4 BMPER ABLIM3 SFTPA1 NUF2 PDK4 CAPNS2 SOSTDC1 MYEOV TNS2 LEPR PDZD2 SIX1 GINS1 FLI1 CD52 PF4 B4GALNT4 GJB6 LDB2 FPR1 IQGAP3 CD5L SKA1 C1QTNF7 CTHRC1 RHOJ GKN2 SLC51B TNNT1 MFAP4 ITLN1 PIMREG CENPU FGFR4 HIGD1B C8B CD34 HSPA12B SFTPD TGFBR3 APOBEC3B CFAP276 SLC6A4 RTKN2 ADAMTSL4 NEK2 FAM107A ARTN SLC14A1 APLN TAMALIN F12 FHL5 GRK5 AQP9 EMCN PRELP OTULINL HBA2 KIF2C CDKN3 HMGA1 PLA1A SCGB3A1 GIMAP8 TRPV2 MYRF ESPL1 ITIH5 F8 CCRL2 GBP6 AK4 DLGAP5 FRMD3 LMOD1 ITLN2 ALDH3B2 RECQL4 SOX15 LYZ ESPN SPI1 SPRR2D MELTF MRC1 SERPINA1 RSPO1 E2F8 GINS2 AKAP12 CDCA8 CAMP SLC7A11 ALKAL2 LMTK1 PCLAF RASIP1 CDT1 IL7R SRPX MS4A2 SPRR1B GPA33 SPP1 LGALS7B MME HROB VWF OIP5 HSD17B6 SPN TYMS KIF20A AGER MAMDC2 NPNT CCNB1 CGNL1 NXPH4 RAD51 MAGEA4 IVL COLEC12 CCBE1 NDC80 GIMAP6 MAGEA6 SCEL CORO2B MAGEA3 MT1M RSPO2 MGAT3 OSCAR NRGN SPRR2A PTPRM CHI3L2 ITM2A CLEC1A FILIP1 COL11A1 SLC2A1 TMEM132A GPC3 S100A2 PITX1 UCHL1 DLX5 KIF18B GPIHBP1 ANGPT1 OLR1 ASPM CLCA2 C14orf132 ATP13A4 CCM2L DPT WNT3A ACVRL1 IHH IQANK1 SPOCK2 COX7A1 CXCL2 CACNA2D2 PTPN21 PLEK2 CD83 GGTLC1 ANKRD29 CPAMD8 MMP19 ABCA8 RBP2 ABI3BP NCKAP5 CDK1 DLC1 BMP2 STARD13 FHL1 CFTR TCEAL2 SPAG5 TGFBR2 WNT7A LIFR FERMT1 SEC14L6 DENND2A PIP5K1B MS4A7 STX11 LIN7A WDR72 MKI67 MT1A ECSCR FOS SMAD6 ATP1A2 CXCL5 GYPC PLA2G1B TK1 CA9 SLCO2A1 BMAL2 TMEM125 XDH S1PR1 GRAMD2A CADM1 C1QB CHRM1 GATA6 ARHGEF26 TBX4 FCN3 LAD1 SCGB1A1 ZWINT CDKN2A CD69 SFTA2 RETN USHBP1 PLK1 CYYR1 CYP4B1 ORC1 MMP10 SCN7A SLC11A1 FLRT3 FXYD1 SPRR1A PCDH12 HSPB8 EMP2 FPR2 CLIC5 SCTR MS4A8 CX3CR1 PTPRB CXCL13 H2BC5 MAD2L1 ALDH3B1 SLC19A3 HMMR CALML3 RGCC GJB3 ADGRF5 C4BPA OGN LYVE1 COL17A1 UBE2S SPMIP6 NR0B2 SAPCD2 ID4 ECRG4 MACROD2 KRT6B TOP2A AKR1C2 SCNN1G ABCA3 MYH11 CRABP2 GPRIN2 KIF11 TSPAN12 H2BC9 SLPI CNFN TNS1 MARCO CCDC69 DMBT1 AURKA KANK2 CTXND1 SFRP5 SFTPC MMP12 CDO1 FOXM1 CD300C STXBP6 MYOC KRT14 DNASE2B CCN5 CPB2 SSTR1 MMRN1 TMPRSS4 KRT5 C1QA KIFC1 C10orf67 LRRC32 RND1 CST1 RAD54L PIGR ADAMTS1 FGFBP2 LTBP4 GUCY1A2 FAM111B JAML FGD5 PODXL2 CLIC3 CENPA KPNA2 FOSB KANK3 DAPL1 SELE FGR ECE2 SIX2 PRX TMT1A DKK2 CA4 TREM1 STEAP4 ORC6 MMP13 SHROOM4 RGN PRAME ADAMTSL3 SPAAR ICAM2 FAM162B ANGPTL1 PECAM1 MS4A15 ANXA3 NME1 CYBRD1 TCF21 CDC45 AOX1 LRRN3 MAP1LC3C TTK DNASE1L3 ARRB1 TMEM88 CFP TMPRSS11E PEBP4 NPR1 ALOX5AP FOXF1 C5AR1 RNASE1 IL6 CFD ACKR4 GJB5 DSG3 HHIP NECTIN4 PLPP2 LIMS2 NLRC4 NEDD9 RASAL1 ACOXL UHRF1 CPA3 TNFRSF18 TNS4 CSF3R SLIT3 GPM6A CELF2 DEPDC1 AGTR1 SVEP1 LMO7 FFAR4 HMGB3 PLXNB3 TLR8 COL1A1 CXCL3 ADM2 MMP28 ARC CDCA7 TIE1 PGC BIRC5 VEPH1 S1PR4 ACE SCN4B BARX2 KRT4 GPR87 NCAPG SERTM1 SPRR3 GIMAP1 GLIPR2 ALOX15B CASS4 RAC3 HPGD ABCA12 CAV2 SPC24 KRT17 CCNB2 XAGE2 RHOV MELK DUSP9 GIMAP7 HYAL1 CA3 SULT1C4 SOX17 DSP RAMP3 SGCA WIF1 FOLR3 SEMA3G GPT2 CXCL14 ANKRD22 ZFP36 FABP4 BCL6B ALPL CABYR NECAB1 KLF4 CHRDL1 RFC4 VSIG2 MAL SKA3 CAV1 EPN3 COL10A1 RHCG SELPLG TP63 TAL1 C16orf89 KCNK3 MEX3A MYZAP MGP PLA2G4F NMUR1 CD300LG KRT16 HOPX AQP4 PPP2R2C ADGRD1 FOXE1 LY6D SEMA5A HBA1 TMEM100 IGSF10 HSPB6 HEG1 FCGR3B CALCRL ATOH8 MCM10 IL3RA TMEM139 PPP1R14A OTX1 IL20RB CDCA3 FAM167A CCNA2 GATA2 MYOZ1 SLC34A2 BUB1 FOLR1 PAPSS2 DSC3 NDNF GNG11 KIF23 EFEMP1 SLIT2 RPL39L SPINK1 MSR1 WDR38 STARD8 DEPDC1B FCN1 PGM5 SLC1A1 ITPKA ADGRE1 PTTG1 PKMYT1 TFAP2A CIMIP1 TPSAB1 IL33R FAXDC2 SLC5A9 MCM4 KRT6C CAPN9 GADD45B RAI2 PTPRH PYCR1 PTH1R PEAR1 MCM2 GALNT14 MDK GRHL3 ARHGEF15 TROAP SLC26A9 GPX2 CCL14 PAFAH1B3 TSPAN7 GREM1 CXCR1 NR4A1 FBLN5 EXO1 SERPINB13 C2CD4A HBEGF ICAM1 DPEP2 BTNL9 LIMCH1 ROR1 DES MNDA SELENOP SLC6A8 AFF3 ERG TEKT1 RXRG HBB FOXA2 TPX2 PRAM1 LGR4 A2M RAMP2 PAEP PI16 GLDN EFNA3 XRCC2 NQO1 S100A7 F11 KLF2 ROS1 DPYSL2 TLR4 CCL23 LARGE2 SUSD2 SCGB3A2 NMU KL SYNE1 NR4A3 NXPH3 SFTPB KHDRBS2 RRAD TENT5B ASF1B CD302 PID1 ACKR1 PLAC9 INMT CRTAC1 C11orf96 FCER1A FAM110D ARHGAP31 PBK C1orf162 UBE2C ZBED2 CLEC14A HOXC10 VSIG4 MSLN JCAD COXFA4L3 FIBIN CTSV NEIL3 CSF3 CCNE1 HJURP MMP1 TMEM184A CYP27A1 ANKRD1 KRT15 GTSE1 TBX2 STRA6 CLDN18 SPTBN2 TEDC2 GPX3 CDCA5 ADH1B WWC2 TCN1 ANLN AOC3 ADGRF4 SORBS1 FMO2 PKNOX2 PSAT1 CPED1 RBP4 PPP1R14D SACK1D PRC1 PTGDS FUT2 ARHGAP44 TPPP3 MCEMP1 PREX2 IGF2BP3 ITGA8 CBX2 ENG SACK1A KRT6A SPARCL1 MYBL2 TNXB FGG RS1 ECT2 TPSB2 B3GNT3 ST6GALNAC5 ADGRE5 THBD SYNPO CDC6 MAOB EPAS1 UPK3B NTN4 SH2D3C MYCT1 CCN1 HK3 SFTPA2 IGSF9 LYPD3 SLC46A2 SCUBE1 DUSP1 SOD3 TIMP3 GJA5 COL6A6 ARHGAP6 DACH1 TMEM150B CEACAM5 ACADL C1orf116 C7 PHACTR1 MND1 HSPB7 CAVIN2 TRIP13 S100A12 RRM2 SELENBP1 NOSTRIN NCAPH EDNRB NAPSA CKAP2L CDC25C RSPO4 DEPP1 TEK CCDC85A CDH5 PGLYRP3 PTGIS MYADM CYP24A1 SACK1B FAM216B ZBTB16 SHE HS6ST2 HPGDS CNTN6 PKP1 VIPR1 GPRC5A AKR1B10 SOX2 NOTCH4 AQP1 CYBB LRRN4 VEGFD COL4A3 MORN5 PERP GRIA1 MFSD2A LGI3 LY6K RAD51AP1 NUSAP1 GSDMC EFCC1 FAT2 BUB1B CENPF CD93 GJB2 CD300LF GSTM5 SGCG NKX2-1 CBLC RXFP1 CD36 TMPRSS2 MMRN2 PPBP CDCA2 DUOX1 ROBO4 BARX1 ADRB2 PROM2 LPL F10 PCOLCE2 ESAM LRRC36 CLEC12A COX4I2 ADRB1 AGTR2 PRR11 SPC25 SEMA3B CALML5 ZNF385B APOH CDC20 SLCO2B1 CENPM PTHLH SLC7A5 GPD1 COL4A4 SELP EEF1A2 CASQ2 KIF4A MYL9 SLC39A8 CAPSL CLDN5 AGR3 KCNA3 ALOX5 CEP55 ARHGAP11A RMI2 ST8SIA6 TNNC1 JAM2 NECTIN1 LILRA5 CDH3 CXCR2 RASGRF1 SCARA5 CHIA RASGRP4 SIRPB1 ADAMTS8 MMP11 GDF10 LRRK2 SOX7 EGLN3 EDN1 CES1 BIK ANOS1 CSRNP1 PRG4 FBP1 FANCI ANGPT4 ZMYND10 COL7A1 TMEM204 UBE2T EZH2 IL33 CLEC3B AGRP DOK2 BMP5 LAMP3 AURKB KIF14 RASL12 ENTREP1 MSRB3 GYPE
Column: Supplementary_Data1.xlsx-Table_SI-Table_SI_Differentially_expressed_genes_between_1_014_patients_with_NSCLC_and_578_normal_samples
Caption: Among them, GPX2 was ranked in the top 10 upregulated genes (Fig. 1A and **Table SI**)  Supporting Data

Paper: PMC9579749
